Paper: PMC2562522
Source: Rummagene, which extracts columns of genes from supplementary tables. Genes are given as human symbols even where the study used another organism, and not in the table's order.

Column: v1.xml-Table_4-Gene
Genes (5): HMOX1, IL10, TGFB1, TNF, TP53
